Paper: PMC4876459
Source: Rummagene, which extracts columns of genes from supplementary tables. Genes are given as human symbols even where the study used another organism, and not in the table's order.

Column: srep26362.nxml--Disease_gene_identified_by_sequencing
Caption: one cases, the average rank of the confirmed disease gene was within top 10% (**Table 2**)  Application of gene prioritization to previously reported casesSLC26A3PEX1XIAPBSCL2CACNA1SWFS1ABCD1TTR
Genes (8): ABCD1 BSCL2 CACNA1S PEX1 SLC26A3 TTR WFS1 XIAP
